Paper: PMC7567871
Gene lists read by software from the paper's tables and supplementary files (Rummagene). Names were converted to human gene symbols, whatever the organism studied; row order is not kept.

Column: 41467_2020_19047_MOESM7_ESM.xlsx-proteinGroups_filtered_log2_min-Gene_names
Caption: human mononucleosomes, as well as a significant number of other (DNA-)binding proteins (Supplementary Fig. **5**)  Supplementary Data 5
Genes (2208): A2ML1, AAAS, AATF, ABCB10, ABCD3, ABRAXAS1, ABT1, ACAD9, ACADVL, ACIN1, ACLY, ACOT9, ACP3, ACP7, ACSL3, ACTG1, ACTL6A, ACTN1, ACTN4, ACTR1A, ACTR2, ACTR3, ACTR5, ACTR6, ACTR8, ADAR, ADARB1, ADD1, ADD3, ADNP, ADNP2, AFAP1, AFG2B, AFG3L2, AGO1, AGO2, AGO3, AGPAT5, AHCTF1, AHDC1, AHNAK, AIFM1, AK2, AKAP17A, AKAP8, AKAP8L, ALAD, ALDH18A1, ALDH3A2, ALDOA, ALG3, ALOX12B, ALPL, ALYREF, AMBRA1, ANAPC1, ANAPC2, ANAPC4, ANAPC5, ANAPC7, ANKHD1, ANKRD11, ANKRD17, ANKZF1, ANLN, ANP32E, ANXA1, ANXA5, APEX1, API5, APOD, APOOL, AQR, ARCN1, ARFGAP2, ARFGAP3, ARG1, ARGLU1, ARHGAP11A, ARHGAP21, ARHGEF2, ARID1A, ARID1B, ARID2, ARID4A, ARID4B, ARID5B, ARL14EP, ARL6IP4, ARMC8, ARMCX2, ARNT, ARPC1A, ARPC1B, ARPC2, ARPC3, ARPC4, ARPC5L, ASAH1, ASCC2, ASF1B, ASH2L, ASPH, ASXL2, ATAD2, ATAD2B, ATAD5, ATF2, ATF7, ATF7IP, ATM, ATP2A2, ATP5F1A, ATP5F1B, ATP5F1C, ATP5PB, ATP5PO, ATP6V0D1, ATP6V1A, ATP6V1B2, ATP6V1H, ATR, ATRIP, ATRX, ATXN1, ATXN10, ATXN1L, ATXN2L, AURKB, AZGP1, B3GALT6, B3GAT3, BABAM1, BABAM2, BACC1, BACH1, BAG1, BAG2, BAG3, BAG6, BAHD1, BANF1, BANP, BAP1, BARD1, BAZ1A, BAZ1B, BAZ2A, BAZ2B, BBX, BCAS2, BCCIP, BCL7C, BCLAF1, BCOR, BDP1, BEND3, BICD2, BICRAL, BIRC5, BLM, BLMH, BMAL1, BMI1, BMS1, BOD1L1, BOP1, BPTF, BRCA1, BRCC3, BRD1, BRD2, BRD3, BRD4, BRD7, BRD8, BRD9, BRI3BP, BRIP1, BRIX1, BRMS1, BRMS1L, BRPF1, BST2, BTF3, BUB3, BUD23, BUD31, BYSL, BZW2, C12orf43, C19orf47, C1QBP, C1orf35, C3orf38, C5orf24, C9orf78, CAAP1, CABIN1, CACNA2D1, CACTIN, CALD1, CALML5, CALR, CAPG, CAPN1, CAPRIN1, CAPZA1, CAPZA2, CAPZB, CASC3, CASK, CASP14, CAST, CAT, CAVIN1, CBFB, CBX1, CBX2, CBX3, CBX4, CBX5, CBX8, CCAR1, CCAR2, CCDC12, CCDC124, CCDC137, CCDC174, CCDC47, CCDC50, CCDC59, CCDC86, CCDC9, CCDC9B, CCNC, CCNK, CCNL1, CCNL2, CCNQ, CCNT1, CCNT2, CCT2, CCT3, CCT4, CCT5, CCT6A, CCT7, CCT8, CD44, CDC16, CDC23, CDC27, CDC37, CDC40, CDC42, CDC42EP4, CDC5L, CDC73, CDCA2, CDCA5, CDCA8, CDH2, CDIPT, CDK1, CDK12, CDK13, CDK2, CDK5RAP3, CDK9, CDKN2AIP, CDSN, CDYL, CDYL2, CEBPB, CEBPD, CEBPG, CEBPZ, CELF1, CENPB, CENPC, CENPF, CENPH, CENPI, CENPK, CENPL, CENPM, CENPN, CENPO, CENPP, CENPQ, CENPT, CENPU, CENPV, CEP120, CEP131, CEP170, CEP44, CEP55, CETN2, CFAP20, CFL1, CGAS, CHAF1A, CHAF1B, CHAMP1, CHCHD3, CHD1, CHD2, CHD3, CHD4, CHD6, CHD7, CHD8, CHD9, CHERP, CHLSN, CHMP4B, CHPF, CHTF18, CHTF8, CHTOP, CIC, CIRBP, CISD2, CIT, CIZ1, CKAP2, CKAP2L, CKAP4, CLASRP, CLIC2, CLIC4, CLINT1, CLOCK, CLP1, CLPB, CLPTM1L, CLSPN, CLTA, CLTC, CLU, CLUH, CMSS1, CMTR1, CNOT1, CNOT11, CNOT12, CNOT3, CNOT9, COBL, COIL, COL12A1, COL15A1, COL4A2, COL5A1, COL6A1, COL6A2, COL6A3, COL7A1, COLGALT1, COPA, COPB1, COPB2, COPE, COPZ1, COX15, COX5A, CPA4, CPNE2, CPNE3, CPNE8, CPSF1, CPSF2, CPSF3, CPSF6, CPSF7, CPT1A, CRACD, CREB1, CREM, CRNKL1, CROCC, CRTC3, CSDE1, CSE1L, CSNK2A2, CSNK2B, CSRP1, CST6, CSTA, CSTF1, CSTF2, CSTF2T, CSTF3, CTBP1, CTBP2, CTCF, CTDSPL2, CTNNA1, CTNNB1, CTNNBL1, CTNND1, CTR9, CTSD, CTTN, CUL4A, CUL4B, CUX1, CWC15, CWC22, CWC27, CWF19L2, CXXC1, CYC1, DAB2, DAD1, DAP3, DAPK3, DARS1, DAXX, DAZAP1, DBN1, DCAF13, DCAF7, DCD, DCTN2, DDB1, DDB2, DDOST, DDRGK1, DDX1, DDX10, DDX17, DDX18, DDX20, DDX21, DDX23, DDX24, DDX27, DDX31, DDX39B, DDX41, DDX42, DDX46, DDX47, DDX49, DDX5, DDX50, DDX51, DDX52, DDX54, DDX56, DDX6, DEK, DGCR8, DHCR7, DHX15, DHX16, DHX29, DHX30, DHX33, DHX35, DHX36, DHX37, DHX38, DHX8, DHX9, DIDO1, DIMT1, DKC1, DLAT, DLST, DMAP1, DNAJA1, DNAJA2, DNAJA3, DNAJB1, DNAJB4, DNAJB6, DNAJC11, DNAJC7, DNAJC8, DNAJC9, DNMT1, DNMT3A, DNTTIP1, DNTTIP2, DOCK7, DOT1L, DPF2, DPY30, DPYSL2, DR1, DRG1, DROSHA, DSC1, DSC3, DSCC1, DSG1, DSG2, DSN1, DSP, DYNC1H1, DYNC1I2, DYNC1LI2, E2F3, E4F1, EBNA1BP2, EBP, ECH1, ECM1, ECSIT, ECT2, EDC4, EDF1, EED, EEF1B2, EEF1D, EEF1G, EEF2, EFTUD2, EHMT1, EHMT2, EIF2AK2, EIF2B2, EIF2B3, EIF2S1, EIF2S2, EIF3A, EIF3B, EIF3D, EIF3E, EIF3F, EIF3G, EIF3I, EIF3L, EIF4A1, EIF4A3, EIF4G1, EIF4G3, EIF5A, EIF5B, EIF6, ELAVL1, ELF1, ELF2, ELK1, ELL, ELMO2, ELOB, EMC1, EMC2, EMC3, EMC7, EMC8, EMD, EMG1, EMSY, ENO1, EP300, EP400, EPB41, EPB41L2, EPC1, EPC2, EPPK1, EPS8, ERC1, ERCC4, ERCC5, ERF, ERH, ERLIN1, ERLIN2, ERMP1, ESF1, ESS2, ESYT1, ETV6, EVPL, EWSR1, EXO1, EXOC2, EXOC3, EXOC4, EXOG, EXOSC1, EXOSC10, EXOSC2, EXOSC3, EXOSC4, EXOSC5, EXOSC6, EXOSC7, EXOSC8, EXOSC9, EYA3, EYA4, EZH2, EZR, FADS1, FAF2, FAM120A, FAM50A, FANCB, FANCD2, FANCF, FANCI, FAR1, FARP2, FARSB, FAU, FBL, FBLL1, FBRS, FBXO28, FEN1, FHL2, FHL3, FIP1L1, FKBP11, FKBP3, FKBP8, FLNA, FLNB, FLNC, FLOT1, FLOT2, FMR1, FNBP4, FNDC3A, FNDC3B, FOSL2, FOXC1, FOXK1, FOXK2, FOXP2, FOXP4, FOXRED1, FRA10AC1, FRG1, FSAF1, FTH1, FTL, FTSJ3, FUBP1, FUBP3, FUS, FXR1, FXR2, FYTTD1, G3BP1, G3BP2, G6PD, GABPA, GALNT2, GANAB, GAPDH, GAR1, GATAD1, GATAD2A, GATAD2B, GBA1, GCFC2, GCN1, GEMIN4, GEMIN7, GGCT, GGH, GHITM, GID8, GIGYF2, GINS1, GINS3, GINS4, GLB1, GLCE, GLE1, GLG1, GLRX, GLUD1, GLYR1, GMEB1, GMEB2, GNL2, GNL3, GNL3L, GOLGA2, GOLGA3, GOLGA4, GOLGB1, GOLIM4, GOSR1, GOT1, GPAA1, GPATCH1, GPATCH4, GPATCH8, GPC1, GPKOW, GPS2, GRWD1, GSDMA, GSE1, GTF2A1, GTF2H4, GTF2I, GTF2IRD1, GTF3C1, GTF3C2, GTF3C3, GTF3C4, GTF3C5, GTPBP4, H1-0, H1-1, H1-10, H1-2, H1-5, H2AC21, H4C1, HACD3, HADHA, HADHB, HAL, HASPIN, HAUS1, HAUS4, HAUS5, HAUS6, HCFC1, HCFC2, HDAC1, HDAC2, HDAC3, HDAC7, HDGFL2, HDLBP, HEATR1, HELLS, HELZ, HERC5, HEXIM1, HEXIM2, HIRA, HIVEP1, HLTF, HMBOX1, HMG20A, HMG20B, HMGB2, HMGB3, HMGXB4, HNRNPA0, HNRNPA2B1, HNRNPA3, HNRNPAB, HNRNPC, HNRNPD, HNRNPDL, HNRNPF, HNRNPH1, HNRNPH2, HNRNPH3, HNRNPK, HNRNPL, HNRNPLL, HNRNPM, HNRNPR, HNRNPU, HNRNPUL1, HNRNPUL2, HOMEZ, HOXA10, HOXC10, HP1BP3, HSD17B4, HSP90AA1, HSP90B1, HSPA2, HSPA5, HSPA8, HSPA9, HSPB1, HSPD1, HTATSF1, HTRA1, ICE1, ICE2, IDE, IDH1, IFI16, IGF2BP1, IGF2BP3, IGF2R, IK, IKBIP, IL1RN, IL37, ILF2, ILF3, IMMT, IMP3, IMP4, IMPA2, IMPDH2, INA, INCENP, INF2, ING3, ING5, INO80, INO80C, INO80D, INO80E, INTS1, INTS10, INTS11, INTS12, INTS13, INTS14, INTS15, INTS2, INTS3, INTS4, INTS5, INTS6, INTS7, INTS8, INTS9, IPO5, IPO7, IQGAP1, IQGAP3, IRF2BP2, IST1, ISY1, ITPR3, ITPRID2, IVL, IWS1, JADE1, JADE2, JADE3, JMJD1C, JUNB, JUND, JUP, KANK2, KANSL1, KANSL2, KANSL3, KAT2A, KAT5, KAT6A, KAT7, KAT8, KCNAB2, KCTD10, KDELR1, KDM1A, KDM1B, KDM2A, KDM3B, KDM4A, KDM5A, KDM6A, KHDRBS1, KHSRP, KIAA1217, KIAA1671, KIAA2013, KIF20A, KIF22, KIF23, KIF2A, KIF2C, KIF4A, KIF5B, KLC1, KLC2, KLF13, KLF16, KLF5, KLHL7, KLK10, KMT2A, KMT2B, KMT2D, KNL1, KNOP1, KPLCE, KPNA1, KPNA2, KPNA4, KPNA5, KPNA6, KPNB1, KPRP, KRI1, KRR1, KRT18, KRT6B, KTN1, L3MBTL2, LAMB1, LAMC1, LARP1, LARP4, LARP4B, LARP7, LARS1, LAS1L, LBR, LCP1, LDHA, LEMD2, LEMD3, LENG8, LEO1, LGALS7, LIMA1, LIMCH1, LIN54, LIN7C, LIN9, LLPH, LMNA, LMNB1, LMNB2, LMO7, LRIF1, LRRC59, LRWD1, LSM11, LSM12, LSM14B, LSM2, LSM3, LSM4, LSM6, LSM8, LTF, LUC7L, LUC7L2, LUC7L3, LUZP1, LYAR, MACF1, MACROH2A1, MAD1L1, MAD2L2, MAEA, MAFG, MAFK, MAGED2, MAGT1, MAK16, MAMLD1, MAN1B1, MAP1B, MAP3K7, MAP4, MAP7, MAP7D2, MAP7D3, MAPRE1, MASTL, MAT2A, MAT2B, MATR3, MAU2, MAX, MBD1, MBD2, MBD3, MBD4, MBD6, MBIP, MBNL1, MBOAT7, MBTD1, MCM10, MCM2, MCM3, MCM3AP, MCM4, MCM5, MCM6, MCM7, MCRS1, MCU, MDC1, MDH2, MDN1, ME1, MEAF6, MECP2, MED1, MED10, MED12, MED14, MED15, MED16, MED17, MED18, MED20, MED22, MED23, MED24, MED25, MED27, MED29, MED30, MED4, MED6, MEF2D, MEN1, MEPCE, METAP1, METTL16, MEX3A, MFAP1, MGA, MGAT2, MGST3, MIB1, MIDEAS, MIER1, MIF, MIS12, MIS18A, MISP, MKI67, MKLN1, MLH1, MLLT10, MLLT6, MMS22L, MNT, MOGS, MORC3, MORF4L1, MORF4L2, MOV10, MPG, MPHOSPH10, MPHOSPH8, MPND, MPRIP, MRE11, MRGBP, MRPL1, MRPL11, MRPL19, MRPL21, MRPL23, MRPL37, MRPL39, MRPL44, MRPL46, MRPS22, MRPS23, MRPS27, MRTFA, MRTFB, MRTO4, MSH2, MSH6, MSI2, MSL2, MSN, MT-CO2, MT-ND5, MTA1, MTA2, MTA3, MTDH, MTHFD1, MTOR, MTREX, MTX2, MUS81, MVP, MYBBP1A, MYBL2, MYC, MYCBP, MYH10, MYH14, MYH9, MYL6, MYL9, MYO18A, MYO19, MYO1B, MYO1C, MYO9B, NAA40, NAB1, NACA, NACC1, NACC2, NAP1L1, NAPA, NAT10, NBN, NCAPD2, NCAPD3, NCAPG, NCAPG2, NCAPH, NCAPH2, NCBP1, NCBP2, NCBP3, NCCRP1, NCDN, NCKAP1, NCLN, NCOA2, NCOA3, NCOA5, NCOR1, NCOR2, NDC1, NDC80, NDE1, NDUFA10, NDUFA13, NDUFA8, NDUFA9, NDUFB10, NDUFB9, NDUFS1, NDUFS2, NDUFS3, NDUFS4, NDUFV1, NDUFV2, NEDD8, NEFH, NELFA, NELFB, NES, NEXN, NF2, NFATC2IP, NFIA, NFIB, NFIC, NFIL3, NFRKB, NFX1, NFYA, NFYB, NFYC, NGDN, NHERF2, NHP2, NIFK, NIP7, NIPBL, NKRF, NKTR, NLE1, NME7, NMNAT1, NMT1, NOC2L, NOC3L, NOC4L, NOL10, NOL11, NOL12, NOL6, NOL7, NOL8, NOL9, NOLC1, NONO, NOP10, NOP14, NOP16, NOP2, NOP53, NOP56, NOP58, NOP9, NOSIP, NOTCH3, NPEPPS, NPM1, NPM3, NR2C1, NR2C2, NR3C1, NRF1, NSA2, NSD3, NSL1, NSMCE1, NSMCE2, NSMCE3, NSMCE4A, NUCLEOLIN, NUDT16L1, NUDT21, NUDT5, NUF2, NUFIP2, NUMA1, NUP107, NUP133, NUP153, NUP155, NUP160, NUP188, NUP205, NUP210, NUP214, NUP35, NUP37, NUP42, NUP43, NUP50, NUP54, NUP58, NUP62, NUP85, NUP88, NUP93, NUP98, NUSAP1, NVL, OBI1, ODF2, OGT, ORC2, ORC3, ORC5, OSBPL8, OXA1L, P3H1, P4HA2, P4HB, PA2G4, PABPC1, PABPC4, PABPN1, PACS1, PACSIN3, PAF1, PAICS, PAK1IP1, PALB2, PALLD, PALM2AKAP2, PALMD, PAM16, PARG, PARN, PARP1, PARP2, PARP4, PAWR, PAX6, PAXBP1, PAXIP1, PBDC1, PBRM1, PCBP1, PCBP2, PCGF1, PCID2, PCNA, PCYOX1, PDCD11, PDCD6, PDCD7, PDE3A, PDHA1, PDHB, PDIA3, PDIA5, PDIA6, PDLIM5, PDS5A, PDS5B, PDZD11, PEAK1, PEBP1, PEG10, PELP1, PES1, PFDN2, PFN1, PGAM5, PHAX, PHB1, PHB2, PHC1, PHC2, PHC3, PHF1, PHF10, PHF12, PHF14, PHF2, PHF20, PHF20L1, PHF21A, PHF23, PHF3, PHF5A, PHF8, PHIP, PHLDB2, PHRF1, PIAS1, PIAS2, PIBF1, PICALM, PIGK, PIGS, PIMREG, PINX1, PIP, PKM, PKP1, PKP3, PLEC, PLEKHA5, PLEKHG3, PLK1, PLOD1, PLOD3, PLRG1, PLS3, PMF1, PML, PMS1, PNN, PNO1, PNP, POF1B, POGZ, POLA1, POLA2, POLB, POLDIP2, POLDIP3, POLQ, POLR1A, POLR1B, POLR1C, POLR1E, POLR1F, POLR1G, POLR2A, POLR2B, POLR2C, POLR2D, POLR2E, POLR2F, POLR2G, POLR2H, POLR2I, POP1, POP7, POU2F1, PPAN, PPFIA1, PPFIBP1, PPHLN1, PPIA, PPIB, PPIE, PPIG, PPIH, PPIL1, PPIL2, PPIL3, PPIL4, PPL, PPP1CA, PPP1CB, PPP1CC, PPP1R10, PPP1R12A, PPP1R12C, PPP1R18, PPP1R9B, PPP2R1A, PPP6C, PPP6R3, PPWD1, PQBP1, PRCC, PRDM10, PRDM2, PRDX1, PRDX2, PRDX4, PRDX6, PREB, PRIM1, PRIM2, PRKACA, PRKAR2A, PRKCSH, PRKDC, PRKRA, PRKRIP1, PRMT1, PRMT5, PRP4K, PRPF19, PRPF3, PRPF31, PRPF38A, PRPF39, PRPF4, PRPF40A, PRPF6, PRPF8, PRR12, PRR14, PRR14L, PRRC2B, PRRC2C, PSIP1, PSMA2, PSMA3, PSMA5, PSMA6, PSMA7, PSMB1, PSMB2, PSMB4, PSMB5, PSMB8, PSMD1, PSMD11, PSMD12, PSMD13, PSMD2, PSMD3, PSMD4, PSMD5, PSMD6, PSMD7, PSME3, PSPC1, PTBP1, PTBP2, PTBP3, PTCD3, PTDSS1, PTPMT1, PUF60, PUM1, PUM2, PUM3, PURA, PURB, PWP1, PWP2, PWWP2A, PXDN, PYCR1, QKI, QPCTL, QRICH1, QSER1, RABL3, RACGAP1, RACK1, RAD18, RAD21, RAD23B, RAD50, RAE1, RAI1, RAI14, RALY, RAN, RANBP2, RANBP9, RANGAP1, RAVER1, RAVER2, RBBP4, RBBP5, RBBP6, RBBP7, RBM10, RBM12, RBM12B, RBM14, RBM15, RBM17, RBM18, RBM19, RBM22, RBM25, RBM26, RBM27, RBM28, RBM3, RBM33, RBM34, RBM39, RBM4, RBM42, RBM45, RBM47, RBM4B, RBM5, RBM7, RBM8A, RBMS1, RBMX, RBMX2, RBMXL1, RBPJ, RC3H1, RCC1, RCC2, RCL1, RCOR1, RCOR2, RCOR3, RDX, RECQL, RELA, RERE, REXO4, RFC1, RFC2, RFC3, RFC4, RFC5, RFLNB, RFX1, RFX3, RFX5, RFX7, RFXANK, RFXAP, RIF1, RING1, RIOX1, RLF, RMDN3, RMI1, RMP64, RNF168, RNF169, RNF2, RNF20, RNF214, RNF40, RNPC3, RNPS1, RPA1, RPAP3, RPF1, RPF2, RPL10, RPL10A, RPL11, RPL12, RPL13, RPL14, RPL15, RPL17, RPL18, RPL18A, RPL19, RPL21, RPL22, RPL23, RPL23A, RPL24, RPL27, RPL27A, RPL28, RPL29, RPL3, RPL30, RPL31, RPL32, RPL34, RPL35, RPL36, RPL37A, RPL38, RPL4, RPL5, RPL6, RPL7, RPL7A, RPL7L1, RPL8, RPL9, RPLP1, RPLP2, RPN1, RPN2, RPP25, RPP30, RPP38, RPP40, RPRD1A, RPRD1B, RPRD2, RPS11, RPS12, RPS13, RPS14, RPS15, RPS15A, RPS16, RPS17, RPS18, RPS19, RPS19BP1, RPS2, RPS20, RPS21, RPS23, RPS24, RPS25, RPS27, RPS28, RPS3, RPS3A, RPS5, RPS6, RPS7, RPS8, RPS9, RPSA, RRBP1, RREB1, RRP1, RRP12, RRP15, RRP1B, RRP36, RRP7A, RRP8, RRP9, RRS1, RSBN1L, RSF1, RSL1D1, RSL24D1, RSRC1, RSRC2, RTCB, RTF1, RTRAF, RUNX1, RUNX2, RUNX3, RUVBL1, RUVBL2, RYBP, S100A4, S100A8, S100A9, S100P, SAFB, SAFB2, SAMD1, SAMM50, SAP130, SAP18, SAP30, SAP30BP, SARNP, SART1, SART3, SBNO1, SBNO2, SBSN, SCAF1, SCAF11, SCAF8, SCAI, SCFD1, SCRIB, SDAD1, SDE2, SEC13, SEC22B, SEC63, SEH1L, SEMA3C, SENP1, SENP3, SENP6, SENP7, SEPHS1, SERBP1, SERPINA12, SERPINB12, SERPINB3, SERPINH1, SETD1A, SETD2, SETDB1, SETMAR, SETX, SF1, SF3A1, SF3A2, SF3A3, SF3B1, SF3B2, SF3B3, SF3B4, SF3B6, SFN, SFPQ, SFSWAP, SFXN3, SGF29, SGO2, SIN3A, SIN3B, SIX4, SKI, SKIC2, SKIC3, SKIC8, SKP1, SLC1A3, SLC25A1, SLC25A11, SLC25A12, SLC25A13, SLC25A3, SLC25A5, SLC27A4, SLC30A7, SLC35E1, SLC4A1AP, SLC67A1, SLTM, SLU7, SLX4, SLX9, SMAD4, SMARCA1, SMARCA2, SMARCA4, SMARCA5, SMARCB1, SMARCC1, SMARCC2, SMARCD1, SMARCD2, SMARCD3, SMARCE1, SMC1A, SMC2, SMC3, SMC4, SMC5, SMC6, SMCHD1, SMNDC1, SMPD4, SMTN, SMU1, SNAP29, SNAPC3, SNAPC4, SND1, SNIP1, SNRNP200, SNRNP27, SNRNP40, SNRNP70, SNRPA, SNRPA1, SNRPB2, SNRPC, SNRPD1, SNRPD2, SNRPD3, SNRPE, SNRPF, SNRPN, SNTB2, SNU13, SNW1, SOAT1, SON, SP1, SP100, SP2, SP3, SPC24, SPC25, SPECC1L, SPEN, SPIN1, SPIN3, SPIN4, SPINDOC, SPOUT1, SPTAN1, SPTBN1, SPTBN2, SPTY2D1, SQSTM1, SRCAP, SREK1, SRF, SRFBP1, SRP14, SRP68, SRP72, SRPK1, SRPK2, SRPRA, SRPRB, SRRM1, SRRM2, SRRT, SRSF1, SRSF10, SRSF11, SRSF3, SRSF4, SRSF5, SRSF6, SRSF7, SRSF9, SS18, SS18L1, SSB, SSBP1, SSR1, SSR4, SSRP1, STAG1, STAG2, STAT3, STAU1, STAU2, STEEP1, STIP1, STOM, STOML2, STRAP, STRBP, STRN, STRN4, STT3A, STT3B, SUB1, SUDS3, SUFU, SUGP1, SUGP2, SUMO1, SUN1, SUN2, SUPT16H, SUPT5H, SUPT6H, SUPV3L1, SURF4, SURF6, SUV39H1, SUV39H2, SUZ12, SVIL, SYF2, SYMPK, SYNCRIP, SYNE2, SYNPO, SYNPO2, TAB1, TADA1, TADA2B, TADA3, TAF10, TAF11, TAF2, TAF3, TAF4, TAF5, TAF5L, TAF6, TAF6L, TAF7, TAF8, TAF9, TAF9B, TAGLN2, TALDO1, TANC2, TAP1, TAP2, TARDBP, TASOR, TASOR2, TBL1X, TBL1XR1, TBL2, TBL3, TCERG1, TCF12, TCF20, TCF3, TCOF1, TCP1, TECR, TELO2, TENT4A, TERF2, TERF2IP, TEX10, TFAM, TFAP4, TFCP2, TFE3, TFIP11, TFPT, TFRC, TGFBI, TGM1, TGM2, TGM3, TGM5, THAP11, THAP12, THAP4, THOC1, THOC2, THOC3, THOC5, THOC6, THRAP3, TIA1, TIAL1, TICRR, TIMELESS, TIMM50, TJP1, TJP2, TKT, TLE3, TLN1, TLN2, TMCO1, TMED10, TMEM126A, TMEM201, TMEM33, TMEM43, TMOD1, TMOD3, TMPO, TNRC18, TOE1, TOMM22, TOMM70, TONSL, TOP1, TOP2A, TOP2B, TOP3A, TOPBP1, TOR1AIP1, TOX4, TP53BP1, TPI1, TPM3, TPM4, TPP2, TPR, TPX2, TRA2A, TRA2B, TRAM1, TRERF1, TREX1, TRIM11, TRIM24, TRIM26, TRIM28, TRIM33, TRIM41, TRIOBP, TRIP11, TRPS1, TRRAP, TSLIG3A, TSLIG3B, TSPYL1, TSPYL2, TSR1, TTC13, TTF1, TTN, TUBA4A, TUBB, TUBGCP2, TUBGCP3, TUBGCP4, TXN, TXNL4A, U2AF2, U2SURP, UBAP2, UBAP2L, UBE2I, UBN1, UBN2, UBP1, UBQLN1, UBQLN4, UBR5, UBR7, UBTF, UCHL5, UFL1, UHRF1, UHRF2, UIMC1, UNC45A, UPF1, URB1, URB2, USF1, USF2, USO1, USP10, USP11, USP36, USP39, USP7, UTP11, UTP14A, UTP15, UTP18, UTP20, UTP25, UTP3, UTP4, UTP6, UTRN, VAPA, VAPB, VARS1, VCL, VCP, VDAC1, VDAC2, VDAC3, VIM, VIRMA, VPS28, VPS33A, VPS45, VPS72, VRK1, VRK2, WAPL, WBP11, WBP4, WDHD1, WDR12, WDR13, WDR18, WDR26, WDR3, WDR33, WDR36, WDR43, WDR46, WDR48, WDR5, WDR55, WDR70, WDR74, WDR75, WDR76, WDR77, WDR82, WDR83, WIZ, WRN, WTAP, XAB2, XPC, XPO1, XRCC5, XRCC6, XRN1, XRN2, YAF2, YAP1, YBX1, YBX3, YEATS2, YEATS4, YLPM1, YME1L1, YTHDC1, YTHDF1, YTHDF2, YTHDF3, YWHAB, YWHAE, YWHAG, YWHAH, YWHAQ, YWHAZ, YY1, YY2, ZBTB1, ZBTB11, ZBTB17, ZBTB2, ZBTB20, ZBTB33, ZBTB34, ZBTB35, ZBTB38, ZBTB4, ZBTB40, ZBTB43, ZBTB5, ZBTB9, ZC3H10, ZC3H11A, ZC3H13, ZC3H14, ZC3H15, ZC3H18, ZC3H7A, ZC3H7B, ZC3HAV1, ZC3HC1, ZCCHC17, ZCCHC3, ZCCHC8, ZFC3H1, ZFHX3, ZFP91, ZFR, ZGPAT, ZHX1, ZHX2, ZHX3, ZKSCAN1, ZKSCAN4, ZKSCAN8, ZMAT2, ZMYM1, ZMYM2, ZMYM3, ZMYM4, ZMYND11, ZMYND8, ZNF106, ZNF121, ZNF143, ZNF148, ZNF202, ZNF207, ZNF22, ZNF24, ZNF280C, ZNF280D, ZNF281, ZNF316, ZNF318, ZNF326, ZNF346, ZNF384, ZNF445, ZNF507, ZNF512, ZNF532, ZNF574, ZNF592, ZNF593, ZNF609, ZNF622, ZNF638, ZNF644, ZNF655, ZNF687, ZNF8, ZNF800, ZWINT, ZZZ3
